Paper: PMC4304242
Gene lists read by software from the paper's tables and supplementary files (Rummagene). Names were converted to human gene symbols, whatever the organism studied; row order is not kept.

Column: 1475-925X-13-S2-S1.pdf-3-ID; 1475-925X-13-S2-S1.nxml--ID
Caption: Based on command relations as defined by Barker et al. and exemplified in Figure **4**  Constituency features used in identifying causal relationsC1C2C3C4C5C6C7C8C9
Genes (7): C6 C5 C4A C9 C7 C2 C3
